Paper: PMC11145873
Gene lists read by software from the paper's tables and supplementary files (Rummagene). Names were converted to human gene symbols, whatever the organism studied; row order is not kept.

Column: 13046_2024_3077_MOESM1_ESM.docx-0-Gene
Genes (11): ACTA2 FAP MT-ATP6 MT-ATP8 MT-CO1 MT-CO2 MT-CO3 MT-CYB MT-ND1 MT-ND4 MT1G
